Gene lists read by software from the paper's tables and supplementary files (Rummagene). Names were converted to human gene symbols, whatever the organism studied; row order is not kept.

Genes (2278): A2M, ABAT, ABCA1, ABCA5, ABCB10, ABCC10, ABCD2, ABCF3, ABCG8, ABHD10, ABHD13, ABL2, ABRACL, ACAA2, ACAD11, ACAD9, ACADSB, ACBD3, ACBD4, ACBD6, ACKR5, ACMSD, ACOT11, ACSL5, ACTG1, ACTMAP, ACTR10, ACTR2, ADAM15, ADAMTSL3, ADARB1, ADAT2, ADAT3, ADCK2, ADCY6, ADCY9, ADGRL3, ADM, ADO, AFDN, AGAP4, AGAP6, AGAP9, AGER, AGPAT1, AGTPBP1, AGTRAP, AHCTF1, AHDC1, AHNAK2, AIDA, AIFM1, AIMP1, AJM1, AK3, AKAP19, AKR1A1, AKR1C3, AKT2, ALCAM, ALDOC, ALG1L2, ALKBH2, ALYREF, AMDHD1, AMER3, AMIGO1, AMIGO3, AMZ1, ANAPC1, ANAPC16, ANAPC2, ANGEL2, ANGPTL4, ANK3, ANKH, ANKHD1, ANKLE2, ANKRD11, ANKRD13B, ANKRD18B, ANKRD23, ANKRD36, ANKRD36B, ANKRD45, ANKRD46, ANKRD49, ANKRD61, ANKRD62, ANKS4B, ANKS6, ANO6, ANTXR2, ANXA2, ANXA4, ANXA7, AP1AR, AP1G1, AP2A1, AP3B1, AP3M1, APBB1, APCDD1L, APIP, APOBEC3G, APOBEC4, APP, APPL1, APTX, AQP1, AR, ARHGAP1, ARHGAP12, ARHGAP20, ARHGAP42, ARHGEF11, ARHGEF12, ARHGEF15, ARID2, ARID3B, ARL17B, ARL2, ARL4C, ARL6IP1, ARL6IP5, ARLN, ARMC1, ARMCX1, ARMCX4, ARMCX6, ARNT, ARPC1A, ARPC2, ARPC4, ARPC5, ARRB2, AS3MT, ASAH2B, ASAP2, ASB14, ASB16, ASB7, ASB8, ASIC3, ASPH, ASPNAT, ASS1, ASXL2, ATAD3A, ATAD5, ATE1, ATF7, ATG12, ATG14, ATG16L2, ATG3, ATG7, ATL1, ATL3, ATM, ATMIN, ATOH8, ATP1B2, ATP23, ATP5F1A, ATP5IF1, ATP5MK, ATP5PB, ATP5PF, ATP5PO, ATP6V0C, ATP6V0D1, ATP6V1C2, ATP6V1E1, ATP6V1E2, ATP6V1F, ATP6V1G2, ATP7A, ATP7B, ATP8B2, ATP9B, ATPAF1, ATR, ATXN1, ATXN1L, ATXN2L, ATXN7, ATXN7L1, ATXN7L2, ATXN7L3B, AUH, AXL, B3GALT9, B3GNT2, B3GNT8, B4GALNT1, B4GALNT4, B4GAT1, BAG5, BAZ1A, BBS1, BBS10, BCAS2, BCL2L11, BCL9L, BCLAF3, BCO2, BEGAIN, BEND4, BET1L, BEX3, BEX5, BHLHE22, BIN3, BIVM-ERCC5, BKGD, BLID, BLOC1S6, BLTP1, BMP2K, BNIP1, BNIP3, BOD1, BORA, BORCS5, BORCS6, BPTF, BRCC3, BRD2, BRD4, BRF1, BRK1, BROX, BRWD1, BSN, BTBD18, BTBD2, BUB3, BUD13, C12orf57, C12orf75, C14orf132, C15orf61, C16orf86, C18orf21, C18orf54, C19orf38, C19orf81, C1QBP, C1orf116, C20orf144, C20orf203, C21orf140, C2CD2L, C2CD3, C2CD4C, C3orf38, C3orf49, C5AR1, C5orf15, C6orf120, C6orf47, C6orf89, C9orf40, C9orf72, CA3, CA8, CABLES2, CABP4, CACNA1A, CACNB4, CADM1, CADM3, CALCOCO2, CALM2, CALM3, CALML6, CAMK1D, CAMLG, CAMTA2, CAPN2, CAPN7, CAPS2, CARD14, CARHSP1, CARM1, CARMIL3, CASKIN2, CASP4, CASP9, CATSPER2, CATSPERE, CC2D1A, CCDC112, CCDC120, CCDC126, CCDC137, CCDC138, CCDC14, CCDC174, CCDC177, CCDC183, CCDC186, CCDC188, CCDC190, CCDC30, CCDC51, CCDC57, CCDC71L, CCDC81, CCDC85B, CCDC91, CCNF, CCPG1, CCR10, CCS, CCT2, CCT5, CCT7, CD163, CD2BP2, CD300LF, CD55, CD68, CDC16, CDC40, CDC42BPA, CDC42SE2, CDC50A, CDCA3, CDH5, CDH8, CDK10, CDK11B, CDK12, CDK15, CDK5R2, CDKL2, CDRT4, CDS1, CEBPG, CEL, CELA2B, CENATAC, CEND1, CEP135, CEP170, CEP290, CEP350, CEP43, CEP44, CEP63, CEP83, CEP95, CEP97, CERS5, CES3, CFAP251, CFAP410, CFAP45, CFAP53, CFAP54, CFAP91, CFAP97, CFAP97D1, CFB, CFI, CFP, CGGBP1, CGN, CHAMP1, CHCHD1, CHCHD7, CHD9, CHIC1, CHMP1B, CHSY1, CIAO2A, CIAO2B, CIB1, CIMIP2B, CIMIP5, CIPC, CISD1, CISD2, CIZ1, CKAP4, CKLF, CKMT1A, CKMT2, CLCF1, CLCN2, CLCN5, CLDN12, CLDN20, CLDN9, CLEC18A, CLEC5A, CLIP1, CLK2, CLK3, CLTA, CLTB, CMAS, CMPK1, CNKSR2, CNNM4, CNOT6L, CNOT7, CNTRL, COA5, COG5, COL13A1, COL28A1, COL6A6, COMMD2, COP1, COPB2, COPRS, COPS4, COPS5, COPS9, COPZ1, COX17, COX4I1, COX5A, COX5B, COX6A1, COX6C, COX7A2, COX7A2L, COX7C, COX8A, COXFA4, COXFA4L2, CPLX3, CPSF4L, CPTP, CR1, CREBZF, CREG2, CRIP3, CRK, CRLF3, CRYZL1, CSE1L, CSF2RA, CSGALNACT2, CSNK1A1L, CSNK1D, CSNK1E, CSTF2T, CTC1, CTDNEP1, CTDSP2, CTDSPL, CTDSPL2, CTNNBIP1, CTR9, CUL4B, CUL5, CUL9, CUX1, CUZD1, CWC27, CX3CR1, CYBC1, CYC1, CYP21A2, CYP2U1, CYP4F3, CYP4X1, CYRIB, CYS1, CZIB, DACT3, DAD1, DCBLD1, DCDC2B, DCP1B, DCPH1, DCSTAMP, DCTN1, DDB1, DDI2, DDOST, DDX23, DDX28, DDX46, DDX47, DDX55, DEAF1, DECR2, DEDD2, DEMA1, DENND1A, DENND2B, DENND4B, DENND6A, DEPP1, DERL1, DFFB, DGCR6, DGKE, DGKH, DHTKD1, DHX57, DIO1, DIS3L, DIS3L2, DLGAP2, DLST, DMPK, DMXL1, DNAH12, DNAJB14, DNAJB9, DNAJC18, DNAJC24, DNASE1, DNASE1L2, DNHD1, DNLZ, DNMBP, DNPEP, DOCK5, DOK7, DOLK, DONSON, DPH3, DPP9, DPT, DPY19L1, DPY19L4, DPYD, DR1, DRG1, DST, DSTN, DTX1, DTX3L, DUSP11, DUSP23, DYNC1H1, DYNLT3, EAF1, EAPP, EBLN2, ECE2, ECHS1, ECI2, ECT2L, EEF1B2, EEF1G, EEF2, EFCAB7, EGFL7, EGFL8, EHBP1L1, EI24, EID1, EID2, EIF1AY, EIF2A, EIF2S1, EIF2S2, EIF3K, EIF3M, EIF4A2, EIF4ENIF1, EIF5A2, EIF5B, EIF6, ELK3, ELOVL4, ELP5, EMC10, EMC3, ENAH, ENDOG, ENDOV, ENKD1, ENOPH1, ENOX2, ENPP6, ENTPD4, EOLA1, EP300, EP400, EPB41, EPC2, EPG5, EPS15L1, EPS8L1, ERAP2, ERCC3, ERCC6, ERCC6L2, ERG, ERICH3, ERO1A, ERVFRD-1, ERVH48-1, ERVW-1, ESR2, ESRRG, ETFDH, ETFRF1, EVA1C, EVL, EXD3, EXOC7, EXOG, EXOSC4, EYA3, F8, FAABTP, FAAP100, FAM120AOS, FAM133B, FAM13A, FAM161A, FAM168B, FAM169A, FAM171A2, FAM185A, FAM186A, FAM193A, FAM199X, FAM20B, FAM220A, FAM227A, FAM229A, FAM3C, FAM43A, FAM50B, FAM81A, FAM8A1, FAM91A1, FANCF, FANCG, FANCM, FANK1, FARSA, FASTKD1, FBF1, FBH1, FBXL18, FBXO32, FBXO34, FBXO48, FEM1B, FEN1, FHOD1, FKBP2, FLI1, FMC1, FMC1-LUC7L2, FMNL1, FMNL3, FN3K, FNBP1, FNIP1, FOXRED1, FOXS1, FRMD3, FRMD4A, FRMD5, FRMPD3, FRMPD4, FRS2, FSBP, FSTL5, FTH1, FUNDC2, FUT1, FUT2, FUT7, FXYD2, FZD4, FZD6, FZR1, G3BP2, GABPA, GABRA6, GABRB2, GABRD, GABRG2, GALNS, GALNT1, GALNT4, GANC, GARRE1, GAS2L1, GATA2, GATAD2A, GATD1, GATD3, GBP2, GCC1, GCNT1, GCNT7, GEM, GET1, GFM2, GHITM, GIGYF1, GINS2, GIT2, GJC1, GK, GLCE, GLIPR1L2, GLIS1, GLO1, GLRX5, GLUD2, GM2A, GMFB, GMNC, GMPS, GNA12, GNE, GNG2, GNG7, GNPAT, GNPDA2, GOLGA6L7, GOLGA8N, GOLGA8S, GOLGB1, GON7, GP1BA, GPAT4, GPATCH3, GPATCH4, GPATCH8, GPBP1L1, GPN3, GPR135, GPR4, GPR82, GPR88, GPRASP1, GPRASP3, GPRC5C, GPX4, GRAMD2A, GRB2, GREB1, GREM2, GREP1, GRIN1, GRIN2C, GRIN3A, GRM8, GRSF1, GRTP1, GSAP, GSN, GSTK1, GTF2A2, GTF2F2, GTPBP2, GTPBP8, H2AZ1, HACD4, HACL1, HAX1, HCLS1, HDGF, HDIP1, HEATR3, HEATR4, HECTD2, HELZ, HEMK2, HHIP, HHIPL1, HIBCH, HIF1AN, HIGD1A, HILPDA, HINFP, HINT1, HIPK4, HIVEP3, HLA-DRB1, HLA-E, HMG20A, HMGB2, HMGN3, HMGN4, HMGN5, HNRNPA3, HNRNPH1, HNRNPK, HOGA1, HRH1, HS6ST2, HS6ST3, HSBP1, HSD17B13, HSPA13, HSPA4, HSPA4L, HTR7, HTT, HUS1B, HYI, HYLS1, HYPK, IARS1, ICE1, ICE2, IDUA, IER3IP1, IFIT1B, IFITM1, IFNGR2, IFT140, IFTAP, IGFLR1, IGHMBP2, IKZF4, IL18BP, IL3RA, ILF2, IMP3, IMPACT, IMPDH2, INAFM1, INF2, INPP5B, INPP5J, INTS1, INTS11, INTS5, IQCB1, IQCK, IQUB, IRAK1, IRAK4, IREB2, IRF9, IRS1, IRS2, ISCA1, ITFG1, ITGAV, ITPRIPL1, ITSN1, IVNS1ABP, JAKMIP2, JAKMIP3, JMJD1C, JPH3, JPT1, KANTR, KAT5, KATNBL1, KBTBD12, KBTBD3, KCNAB3, KCND3, KCNE4, KCNIP1, KCNJ11, KCNJ9, KCNK3, KCNK7, KCNQ4, KCNRG, KCTD11, KCTD12, KCTD2, KCTD7, KDM2A, KDM4B, KGD4, KHDRBS1, KIAA0040, KIAA0232, KIAA0825, KIAA1143, KIAA1328, KIAA1586, KIF13B, KIF1A, KIF24, KIF5B, KIN, KIT, KLC2, KLHL1, KLHL10, KLHL17, KLHL29, KLHL32, KLHL33, KLHL6, KLHL8, KLRD1, KMT2B, KMT5C, KNDC1, KNTC1, KPNA5, KRABD2, KRT222, KSR2, KTI12, KY, KYAT3, LAGE3, LAMA2, LAMA5, LAMP1, LAMTOR2, LAMTOR3, LAMTOR5, LARP1, LARS1, LATS1, LBHD1, LBX2, LCAT, LCMT1, LCMT2, LCN12, LCN8, LDB1, LEFTY1, LEMD3, LENG8, LEPROT, LETM2, LGALS4, LHFPL7, LILRA2, LIMD2, LIMK2, LIMS1, LIN9, LINC02798, LINGO3, LINGO4, LIPH, LMLN, LMNTD1, LMNTD2, LMTK1, LMTK3, LOC122539214, LOC124903372, LPGAT1, LPIN1, LPL, LPP, LRBA, LRCH3, LRFN4, LRIG2, LRP11, LRPPRC, LRRC20, LRRC28, LRRC37A3, LRRC37B, LRRC3B, LRRC47, LRRC55, LRRC58, LRRC71, LRRC75B, LRRC8C, LSM11, LSM14A, LSM2, LSM8, LTAP1, LTBP3, LUC7L2, LY6G5B, LYNX1, LYRM1, LYSMD2, LYSMD3, MAD2L1, MAD2L1BP, MADD, MAF, MAK, MAL, MALSU1, MALT1, MAML1, MAMSTR, MAN1C1, MANEAL, MAOA, MAP1A, MAP1LC3C, MAP2K5, MAP3K21, MAP4K2, MAP7D2, MAPK8IP3, MAPKAPK2, MAPT, MARCHF10, MARCHF6, MARF1, MAST1, MAT2A, MAU2, MB21D2, MBNL1, MC1R, MCM3AP, MCPH1, MCRIP1, MDH2, MEAK7, MECP2, MED11, MED12, MED4, MED6, MED7, MED8, MESP1, METTL15, METTL26, METTL3, METTL9, MEX3B, MEX3C, MEX3D, MFAP1, MFF, MGA, MGAT1, MGRN1, MIA, MIB2, MICAL3, MICOS10, MICOS13, MICU3, MIEF2, MIER1, MIER3, MIF, MIGA1, MINK1, MITF, MKKS, MKLN1, MKRN1, MLANA, MLLT11, MLXIP, MMADHC, MMS19, MMUT, MOB1B, MORC4, MOV10, MPC2, MPHOSPH6, MPI, MR1, MRFAP1L1, MRGPRF, MROH1, MROH6, MRPL16, MRPL21, MRPL24, MRPL32, MRPL33, MRPL35, MRPL36, MRPL39, MRPL40, MRPL42, MRPL44, MRPL54, MRPL57, MRPS12, MRPS22, MRPS28, MRTFA, MSH5, MSL2, MSRA, MSS51, MT1M, MTCL1, MTCP1, MTMR10, MTRES1, MTURN, MYADM, MYCBP, MYH3, MYL12B, MYL6B, MYO15B, MYO18A, MYO5A, MYO6, MYOZ1, MYOZ2, MYRIP, MZT2B, N4BP2L1, NAA16, NAA30, NAA38, NAA60, NAB2, NACA, NAGA, NAGS, NALF1, NAP1L1, NAP1L2, NAP1L4, NAP1L5, NAPB, NAPEPLD, NARS1, NCAPG2, NCBP2AS2, NCK1, NCKAP5L, NCKIPSD, NCLN, NCOR1, NCOR2, NCR3LG1, NDN, NDST2, NDUFA1, NDUFA11, NDUFA12, NDUFA2, NDUFA5, NDUFA6, NDUFA8, NDUFA9, NDUFAF1, NDUFAF3, NDUFB1, NDUFB10, NDUFB3, NDUFB6, NDUFB8, NDUFB9, NDUFC2, NDUFS6, NDUFV2, NECAP2, NEDD8, NEK5, NEK7, NELFB, NEMF, NEMP1, NEUROD2, NF2, NFIC, NFKBID, NFKBIL1, NFXL1, NGLY1, NGRN, NIF3L1, NIFK, NKAIN2, NKAPD1, NLGN4Y, NLRC3, NME2, NME6, NME7, NMT2, NOL6, NOL8, NOL9, NOLC1, NOM1, NOSIP, NOVA2, NPC1, NPEPPS, NPFF, NPIPA1, NPIPA7, NPIPB11, NPIPB2, NPIPB4, NPIPB5, NPM1, NPRL3, NPTN, NPY2R, NR1D1, NR2C2, NR2F6, NRIP1, NRXN1, NSD3, NSG2, NSL1, NSMCE1, NSUN3, NSUN6, NT5C3B, NTRK3, NUDT13, NUDT16, NUDT21, NUDT4B, NUMB, NUP210L, NUP62, NUS1, NUTM2D, NXF1, NYNRIN, OBSCN, OBSL1, ODR4, OLFM1, OLFM3, OLFML2B, OPA1, OR13A1, ORC3, ORC5, OSBP2, OSBPL1A, OST4, OSTC, OTOS, OTUD6B, OXNAD1, OXR1, P2RY2, P2RY6, P4HB, PAAF1, PABPC5, PACS1, PAFAH1B2, PAIP1, PAPOLB, PAPSS2, PAQR3, PARD3, PARK7, PARP10, PARP14, PARP15, PARPBP, PAX9, PBOV1, PBX1, PBX2, PCDHA11, PCDHA12, PCDHB13, PCDHGA5, PCDHGA8, PCDHGA9, PCDHGB2, PCDHGB6, PCF11, PCMT1, PCMTD1, PCMTD2, PCNA, PCNT, PCNX3, PCNX4, PCP2, PCSK1, PCYT1A, PCYT2, PDCD6, PDE2A, PDE3A, PDE7A, PDE7B, PDHB, PDIK1L, PDSS1, PDXK, PDXP, PDZD11, PDZD2, PDZD9, PDZK1, PET100, PEX11B, PEX13, PEX19, PEX26, PFDN5, PFKM, PGA3, PGAM5, PGBD2, PHB1, PHB2, PHF19, PHF2, PHF6, PHYHIP, PHYKPL, PIANP, PIDD1, PIGG, PIGK, PIGO, PIGX, PIKFYVE, PIN1, PIP4P2, PIP5K1C, PIRT, PKD1L2, PKHD1L1, PKIA, PKNOX2, PLA2G4B, PLA2R1, PLAG1, PLAGL2, PLCL2, PLCXD2, PLEKHA6, PLEKHB2, PLET1, PLGLB1, PLK1, PLRG1, PLSCR1, PLXNB2, PMS2, PNMA8A, PNPLA2, PNPLA8, POGZ, POLG2, POLR2A, POLR2G, POLR2K, POP7, POU5F2, PP2D1, PPA1, PPARD, PPCDC, PPCS, PPFIA3, PPFIA4, PPIA, PPIC, PPIG, PPIL1, PPP1CA, PPP1CB, PPP1CC, PPP1R10, PPP1R11, PPP1R2, PPP1R21, PPP1R35, PPP1R36, PPP1R3B, PPP1R3D, PPP1R9A, PPP2CB, PPP2R3B, PPP3R1, PPP3R2, PPP4C, PPT1, PPT2, PRDX4, PRELID1, PRELID2, PRIMA1, PRIMPOL, PRKAA2, PRKAG2, PRKCI, PRKDC, PRKN, PRKX, PRMT6, PROB1, PROCA1, PRPF39, PRPF4, PRR12, PRR15L, PRR3, PRR36, PRRC2A, PRRT3, PRSS51, PRSS53, PSAP, PSENEN, PSG1, PSG11, PSG2, PSG4, PSG7, PSG9, PSMA1, PSMA6, PSMB4, PSMB6, PSMB7, PSMB8, PSMC2, PSMC3, PSMD1, PSMD14, PSMG3, PSTK, PTAFR, PTCD3, PTDSS1, PTDSS2, PTEN, PTMS, PTPA, PTPDC1, PTPN11, PTPN12, PTS, PUSL1, PVALEF, PWP2, PWWP2B, PWWP3A, PWWP3B, PYM1, QRICH1, R3HCC1L, R3HDM2, R3HDM4, RAB11B, RAB1A, RAB30, RAB33A, RAB33B, RAB3B, RAB40C, RAB6A, RAB6C, RABL3, RAD9A, RADIL, RALB, RAMAC, RAN, RANBP10, RANBP2, RANBP6, RAP2A, RAP2B, RAPGEF1, RASA3, RASEF, RASGRP4, RASSF9, RAVER2, RBBP4, RBFOX3, RBIS, RBM26, RBM34, RCAN1, RCBTB2, RCC2, RCN2, REC114, REEP3, REPS1, RESF1, RFK, RFWD3, RFX1, RGS12, RGS14, RHOG, RIC3, RICTOR, RILPL2, RIMKLA, RIMOC1, RIN2, RINL, RIPPLY2, RITA1, RLIM, RMND5B, RNASEH1, RNF113B, RNF128, RNF146, RNF148, RNF149, RNF152, RNF168, RNF213, RNF220, RNF222, RNF34, RNF5, RNF7, RNLS, RNPEP, RNPEPL1, ROMO1, RPA2, RPE, RPEL1, RPF2, RPL10A, RPL11, RPL12, RPL13, RPL13A, RPL15, RPL17-C18orf32, RPL21, RPL23, RPL26, RPL27, RPL27A, RPL32, RPL35, RPL35A, RPL36A, RPL37A, RPL7, RPL7A, RPL8, RPL9, RPP25, RPP25L, RPP30, RPP38, RPRD2, RPS10-NUDT3, RPS11, RPS12, RPS14, RPS15A, RPS19BP1, RPS24, RPS25, RPS27A, RPS3, RPS6, RPS7, RPS8, RPS9, RRAD, RRH, RRM1, RSBN1L, RSKR, RSL1D1, RSL24D1, RSPH10B2, RSPO3, RSRC2, RTL8A, RTN4, RTN4RL1, RTP5, RTTN, RUBCN, RUFY2, RUSC2, RWDD2B, RXRB, RYR3, S100A10, S100A13, S100A4, SAC3D1, SACM1L, SAE1, SAMD10, SAMD9L, SANBR, SAP18, SAPCD2, SARAF, SASS6, SCAF1, SCAF11, SCAF4, SCAI, SCAND3, SCARA3, SCCPDH, SCG5, SCHIP1, SCN9A, SCOC, SCP2, SCRN1, SCRT2, SCUBE3, SDC2, SDE2, SDHAF4, SDHB, SDHD, SDR16C5, SEC11A, SEC11C, SECISBP2L, SELENOF, SELENON, SELENOT, SELENOW, SEMA4B, SEMA6C, SENP2, SENP7, SENP8, SEPTIN7, SERINC4, SERPINA1, SERPINA3, SERPINI1, SETD1B, SETD2, SETD3, SETD5, SETDB1, SETDB2, SEZ6L2, SF3A2, SF3B1, SF3B5, SF3B6, SFMBT1, SFMBT2, SFTPC, SGCE, SGCZ, SGMS1, SGPP1, SH2B1, SH3BGRL2, SH3GL1, SH3TC2, SHANK3, SHISA4, SHISA9, SHMT1, SHMT2, SHOC1, SHROOM4, SHTN1, SIAE, SIDT2, SIGLEC15, SIMC1, SIN3A, SIN3B, SIPA1L3, SIRPA, SKA2, SKI, SKIC3, SLC10A6, SLC12A6, SLC16A2, SLC22A7, SLC25A20, SLC25A22, SLC25A26, SLC25A30, SLC25A36, SLC25A4, SLC25A46, SLC26A1, SLC27A4, SLC31A1, SLC34A2, SLC35A1, SLC35A4, SLC35C1, SLC35F1, SLC36A4, SLC37A3, SLC38A10, SLC38A6, SLC39A3, SLC39A5, SLC3A2, SLC43A2, SLC45A1, SLC4A5, SLC60A2, SLC68A1, SLC71A1, SLC8A1, SLC9A5, SLC9A6, SLC9A9, SLC9B2, SLFN5, SLFNL1, SLIRP, SLIT3, SLTM, SLX4, SMAD3, SMARCA5, SMC6, SMG1, SMIM10, SMIM12, SMIM13, SMIM15, SMIM20, SMIM34, SMIM7, SMU1, SMYD3, SMYD4, SNAI1, SNAPC3, SNAPIN, SNRK, SNRPD1, SNRPG, SNTB2, SOCS3, SOCS5, SOD1, SOWAHA, SOX2, SP1, SP2, SP3, SPAAR, SPACA6, SPAG16, SPART, SPATA18, SPATA21, SPATA31G1, SPATC1, SPC25, SPDYA, SPDYE17, SPDYE3, SPDYE5, SPEF2, SPIDR, SPIN2A, SPIN4, SPINDOC, SPINK6, SPINT2, SPIRE2, SPMIP3, SPOCK3, SPRN, SPRYD3, SPTAN1, SPTY2D1, SQSTM1, SRA1, SREK1, SRFBP1, SRGAP1, SRGAP3, SRP72, SRP9, SRRM1, SRRM2, SRRM3, SRRM4, SRSF10, SS18L1, SSC5D, SSRP1, STAC3, STARD5, STARD9, STAT3, STAT6, STEAP4, STK39, STK40, STMN3, STRC, STUM, STX12, STX16, STXBP5, STYX, SUB1, SUCLA2, SUCLG2, SUGT1, SULT1A2, SUMO1, SUMO2, SUN1, SUPT4H1, SUPT5H, SUPV3L1, SURF2, SURF4, SV2A, SVIP, SVOP, SWAP70, SYBU, SYMPK, SYNCRIP, SYNGAP1, SYNJ2BP, SYNPO2, SZT2, TACC2, TACO1, TADA1, TADA2B, TADA3, TAF1, TAF10, TAF1D, TAF5, TAGLN3, TAMM41, TANC2, TAPBP, TAPT1, TARS3, TAS2R30, TAS2R39, TAS2R40, TATDN2, TAX1BP3, TBC1D2B, TBC1D31, TBC1D8B, TBC1D9B, TBCD, TBKBP1, TBPL2, TBX19, TCEA1, TCEAL1, TCEAL2, TCEAL7, TCEAL8, TDRD6, TERF1, TERF2IP, TET3, TEX10, TEX264, TFAP2E, TFB2M, TGIF1, TGM2, TGS1, THAP10, THAP2, THAP5, THAP6, THAP7, THAP8, THEM4, THSD4, THTPA, THUMPD2, THYN1, TIAM1, TIAM2, TIGD3, TIMM10B, TIMM17A, TIMM22, TIPE3, TIPRL, TJAP1, TK1, TKT, TLCD3A, TLN1, TLR2, TLR5, TM2D1, TM4SF20, TM6SF2, TM9SF2, TMBIM1, TMC2, TMC8, TMED10, TMEM106A, TMEM129, TMEM141, TMEM145, TMEM151B, TMEM167B, TMEM17, TMEM18, TMEM183A, TMEM184B, TMEM184C, TMEM187, TMEM200B, TMEM201, TMEM212, TMEM214, TMEM222, TMEM229B, TMEM231, TMEM237, TMEM240, TMEM45A, TMEM63C, TMEM70, TMEM81, TMEM9, TMPRSS9, TMSB15B, TMTC3, TMX2, TMX4, TNFRSF10C, TNFRSF25, TNFSF12, TNKS, TNRC18, TNXB, TOM1L1, TOMM20, TOMM40L, TOMM5, TOMM7, TOMM70, TONSL, TOP3A, TOPORS, TOR1AIP2, TP53RK, TPCN2, TPI1, TPM3, TPMT, TRA2A, TRAF6, TRAM1L1, TRAPPC4, TRAPPC6B, TRAPPC8, TRIAP1, TRIM11, TRIM26, TRIM33, TRIM36, TRIM72, TRIM73, TRIM74, TRIR, TRMT10B, TRMT10C, TRMT112, TRMT44, TRMT5, TRPV3, TRUB1, TSC1, TSEN15, TSEN54, TSHZ2, TSLIG1, TSPAN18, TSPAN3, TSPAN5, TSPYL1, TSPYL6, TSSK4, TTC13, TTC21A, TTC21B, TTC31, TTC4, TTC7B, TTLL4, TTPAL, TUBB2A, TUBB3, TUG1, TVP23C, TWF2, TXN, TXNL4A, TXNRD1, TYW2, UAP1L1, UBAP1L, UBB, UBC, UBE2B, UBE2E1, UBE2E3, UBE2Q1, UBE2QL1, UBE2V1, UBE2V2, UBE4B, UBL5, UBN2, UBP1, UBQLN2, UBXN2B, UCHL1, UCKL1, UHMK1, UNC13B, UNC45A, UPF3A, UPK1B, UQCR10, UQCRB, UQCRFS1, UQCRH, UQCRHL, UQCRQ, UROS, USP1, USP25, USP44, USP49, USP53, USP54, USP7, USP8, USPL1, UTP14C, UVRAG, UVSSA, VAPA, VASN, VCPIP1, VIRMA, VMAC, VPS13A, VPS13B, VPS13C, VPS25, VPS26C, VPS37B, VPS72, VWA5B2, VXN, WBP1L, WBP2, WDPCP, WDR19, WDR20, WDR33, WDR49, WDR73, WDR75, WDR82, WDR90, WDR93, WDR97, WNK2, WNT2B, WNT7B, WWP2, XKR6, XKR8, XKR9, XPA, YAE1, YIF1A, YLPM1, YME1L1, YWHAH, YWHAQ, YY2, ZBED11, ZBTB18, ZBTB20, ZBTB26, ZBTB34, ZBTB35, ZBTB38, ZBTB41, ZBTB6, ZC3H11D, ZC3H12D, ZC3H18, ZC3H4, ZC3H6, ZCCHC2, ZDHHC11, ZDHHC11B, ZDHHC13, ZDHHC17, ZEB1, ZFAND3, ZFC3H1, ZFHX2, ZFP14, ZFP28, ZFP41, ZFP57, ZFP69, ZFP82, ZFPM2, ZFTRAF1, ZFYVE9, ZIC4, ZKSCAN3, ZKSCAN4, ZKSCAN5, ZKSCAN8, ZMAT2, ZMYM4, ZMYM6, ZNF107, ZNF12, ZNF121, ZNF148, ZNF154, ZNF17, ZNF177, ZNF18, ZNF182, ZNF197, ZNF217, ZNF221, ZNF222, ZNF230, ZNF234, ZNF24, ZNF248, ZNF25, ZNF253, ZNF274, ZNF28, ZNF281, ZNF287, ZNF292, ZNF318, ZNF320, ZNF329, ZNF333, ZNF334, ZNF33A, ZNF35, ZNF354A, ZNF354C, ZNF366, ZNF382, ZNF384, ZNF385B, ZNF395, ZNF417, ZNF418, ZNF438, ZNF439, ZNF44, ZNF467, ZNF483, ZNF485, ZNF486, ZNF487, ZNF493, ZNF507, ZNF512, ZNF512B, ZNF513, ZNF518A, ZNF540, ZNF548, ZNF549, ZNF550, ZNF551, ZNF555, ZNF559, ZNF561, ZNF564, ZNF57, ZNF573, ZNF579, ZNF580, ZNF581, ZNF592, ZNF594, ZNF597, ZNF598, ZNF605, ZNF606, ZNF611, ZNF621, ZNF622, ZNF625, ZNF630, ZNF641, ZNF652, ZNF654, ZNF655, ZNF660, ZNF662, ZNF664, ZNF672, ZNF675, ZNF681, ZNF689, ZNF69, ZNF70, ZNF700, ZNF708, ZNF711, ZNF721, ZNF746, ZNF749, ZNF765, ZNF77, ZNF770, ZNF780A, ZNF783, ZNF786, ZNF789, ZNF790, ZNF792, ZNF793, ZNF799, ZNF804B, ZNF808, ZNF814, ZNF829, ZNF83, ZNF841, ZNF844, ZNF852, ZNF865, ZNG1C, ZNG1F, ZNRF1, ZRSR2, ZSCAN22, ZSCAN26, ZSCAN30, ZSWIM1, ZYG11A, ZYG11B, ZYX
Column: 13104_2018_3594_MOESM2_ESM.xlsx-OutASD1C-Unnamed_69
Caption: This data is part of a large RNA-Seq repository on post-mortem human brain tissue (**3**)  Additional file 2. The constructed networks from the Parikshak et al. dataset [19]

Paper: PMC6050725 (part 3 of 8)
